Gene lists read by software from the paper's tables and supplementary files (Rummagene). Names were converted to human gene symbols, whatever the organism studied; row order is not kept.

Genes (7): CD4, C5, CD1A, C4A, CYRIB, CD6, C6
Column: AOR-49-1787.nxml-TABLE_1-SCI_level

Paper: PMC12902721
